Paper: PMC8278063
Source: Rummagene, which extracts columns of genes from supplementary tables. Genes are given as human symbols even where the study used another organism, and not in the table's order.

Column: fgene-12-664498.nxml--EA
Caption: = 8,961 (Wu et al., 2013). The characteristics of the IVs are shown in **Table 1**  Characteristics of the instrumental variables (IVs) associated with plasma phospholipid fatty acids (FAs) and the associations with breast cancer and prostate cancerFADS1ELOVL2FADS1/C11orf10JMJD1CNTAN1RN7SKP93SCD/PKD2L1HIF1ANFADS1/2ALG14LPGAT1
Genes (7): LPGAT1, ALG14, FADS1, ELOVL2, NTAN1, HIF1AN, JMJD1C
